Paper: PMC5876348
Source: Rummagene, which extracts columns of genes from supplementary tables. Genes are given as human symbols even where the study used another organism, and not in the table's order.

Column: 41467_2018_3588_MOESM4_ESM.xlsx-Mass_spec-Unnamed_1
Caption: In an effort to better understand the mechanistic role of ASF**1**  Supplementary Data 1(XLSX 31 kb)
Genes (11): NPM2, RBBP4, NASP, NPM1, RIF1, PAN2, ASF1A, TLK2, DAXX, RBBP7, TLK1
